Paper: PMC5159803
Source: Rummagene, which extracts columns of genes from supplementary tables. Genes are given as human symbols even where the study used another organism, and not in the table's order.

Column: srep37446-s2.xls-S10_miRNA_GSEA-Leading_Genes
Caption: Supplementary Tables
Genes (12): AQP3, ARG1, CACNA2D4, CDH1, COL4A3, CYP2U1, GAL3ST1, IRS1, PLA2G5, PLXNB1, SELP, SMAD9
